Paper: PMC10766544
Gene lists read by software from the paper's tables and supplementary files (Rummagene). Names were converted to human gene symbols, whatever the organism studied; row order is not kept.

Column: 43588_2021_114_MOESM3_ESM.xlsx-Supplementary_Table_2_Statistic-Unnamed_1; 43588_2021_114_MOESM3_ESM.xlsx-Supplementary_Table_2_Statistic-Unnamed_2
Caption: healthy (control) participants. c, MA plots showing the differential gene expression results, expressed as log**2**  Statistics of differential gene expression analyses and relative abundance comparisons mentioned in the manuscript
Genes (12): ACTB GAPDH GPI IFNG IL12B ITGA4 ITGB7 S100A12 S100A8 S100A9 TNF VPS29
